Paper: PMC4396855
Source: Rummagene, which extracts columns of genes from supplementary tables. Genes are given as human symbols even where the study used another organism, and not in the table's order.

Column: pone.0124191.s006.pdf-0-Gene_symbol
Caption: expressed genes related to cell invasion, movement, adhesion, and signal transduction were listed in **S3 Table**  Gene expression altered by HOXA5.(PDF)  Click here for additional data file
Genes (6): AKT2, ARPC4, BCL2L1, ITPR3, PAK1, PXN
